Gene lists read by software from the paper's tables and supplementary files (Rummagene). Names were converted to human gene symbols, whatever the organism studied; row order is not kept.

Genes (6): BCL2 TIA1 NCAM1 PDGFRA VEGFA TNFRSF8
Column: main.nxml--Antibody_name
Caption: (PBS) was used as negative control. All the primary antibodies used are listed in **Table 1**  Source of primary antibodies used in immunohistochemistry and the antigen recognition sitesCD3CD56CD30TIA-1Granzyme BPerforinBcl-2nm23VEGFPDGFRAKi-67

Paper: PMC5747496
